Paper: PMC9880541
Gene lists read by software from the paper's tables and supplementary files (Rummagene). Names were converted to human gene symbols, whatever the organism studied; row order is not kept.

Column: fendo-13-1081460.nxml--Protein_ID
Caption: be used as a key lncRNA for follow-up studies. The results are shown in **Table 2**  lncRNAs and proteins binding informationFOSL1FZD3PPARDPRICKLE3WNT2BWNT5AWNT10BWNT16
Genes (8): PPARD WNT16 FOSL1 FZD3 WNT2B PRICKLE3 WNT10B WNT5A
